Source: Rummagene, which extracts columns of genes from supplementary tables. Genes are given as human symbols even where the study used another organism, and not in the table's order.

Genes (69): AKT1, APC, ARID1A, ARID2, ATM, ATRX, BAP1, BCOR, BRAF, CCND1, CDH1, CDK12, CDKN1A, CDKN2A, CIC, CREBBP, CTCF, CTNNB1, EGFR, EP300, ERBB2, ERCC2, ESR1, FAT1, FBXW7, FGFR2, FGFR3, FOXA1, GATA3, IDH1, JAK1, KDM5C, KDM6A, KEAP1, KMT2C, KMT2D, KRAS, MAP3K1, MED12, MTOR, NF1, NF2, NOTCH1, NOTCH2, NRAS, PBRM1, PDGFRA, PIK3CA, PIK3R1, PPP2R1A, PTEN, PTPRT, RB1, RBM10, RET, RNF43, SETD2, SMAD4, SMARCA4, SOX9, SPOP, STAG2, STK11, TCF7L2, TERT, TP53, TSC1, VHL, ZFHX3
Column: Table2.XLSX-Sheet1-target; Table1.XLSX-Tabelle2-Mutationen
Caption: Click here for additional data file

Genes (49): APC, ARID1A, ARID2, ATM, BAP1, BRAF, CCND1, CDH1, CDK12, CDKN1A, CDKN2A, CIC, CREBBP, CTCF, CTNNB1, EGFR, EP300, ERBB2, ERCC2, FAT1, FBXW7, FGFR2, FGFR3, FOXA1, GATA3, IDH1, JAK1, KDM6A, KMT2C, KMT2D, KRAS, MAP3K1, MED12, NF1, NF2, NRAS, PBRM1, PIK3CA, PIK3R1, PTEN, RB1, RBM10, SETD2, SMARCA4, SPOP, STAG2, TP53, TSC1, ZFHX3
Column: Table6.XLSX-BLCA-varN
Caption: Click here for additional data file

Genes (52): AKT1, APC, ARID1A, ARID2, ATM, ATRX, BAP1, BRAF, CDH1, CDK12, CIC, CREBBP, CTCF, EGFR, EP300, ERBB2, FAT1, FBXW7, FGFR2, FOXA1, GATA3, JAK1, KDM6A, KMT2C, KMT2D, KRAS, MAP3K1, MED12, MTOR, NF1, NF2, NOTCH2, PBRM1, PIK3CA, PIK3R1, PPP2R1A, PTEN, PTPRT, RB1, RET, RNF43, SETD2, SMAD4, SMARCA4, SOX9, SPOP, STAG2, STK11, TERT, TP53, TSC1, ZFHX3
Column: Table6.XLSX-BRCA-varN
Caption: Click here for additional data file

Genes (35): AKT1, APC, ARID1A, ATRX, BAP1, BCOR, CIC, CREBBP, CTCF, CTNNB1, EP300, ERBB2, FAT1, FBXW7, FGFR3, KDM6A, KMT2C, KMT2D, KRAS, MED12, MTOR, NF1, NF2, NOTCH1, PIK3CA, PIK3R1, PPP2R1A, PTEN, PTPRT, RB1, SMAD4, SMARCA4, STK11, TP53, ZFHX3
Column: Table6.XLSX-CESC-varN
Caption: Click here for additional data file

Genes (58): AKT1, APC, ARID1A, ARID2, ATM, ATRX, BCOR, BRAF, CDH1, CDK12, CIC, CREBBP, CTCF, CTNNB1, EGFR, EP300, ERBB2, ESR1, FAT1, FBXW7, FGFR2, GATA3, IDH1, JAK1, KDM5C, KDM6A, KMT2C, KMT2D, KRAS, MAP3K1, MED12, MTOR, NF1, NF2, NOTCH1, NOTCH2, NRAS, PBRM1, PDGFRA, PIK3CA, PIK3R1, PPP2R1A, PTEN, PTPRT, RB1, RBM10, RET, RNF43, SETD2, SMAD4, SMARCA4, SOX9, STAG2, STK11, TCF7L2, TP53, TSC1, ZFHX3
Column: Table6.XLSX-CRC-varN
Caption: Click here for additional data file

Genes (22): APC, ARID1A, CDK12, CDKN2A, CIC, CREBBP, CTNNB1, EP300, ERBB2, FBXW7, KDM6A, KMT2D, NOTCH1, PIK3CA, PTEN, PTPRT, RB1, RNF43, SMAD4, SMARCA4, STK11, TP53
Column: Table6.XLSX-ESCA-varN
Caption: Click here for additional data file

Genes (16): ATM, ATRX, EGFR, IDH1, NF1, NOTCH2, PDGFRA, PIK3CA, PIK3R1, PTEN, PTPRT, RB1, SETD2, STAG2, TP53, TSC1
Column: Table6.XLSX-GBM-varN
Caption: Click here for additional data file

Genes (36): APC, ARID1A, ARID2, BRAF, CDKN2A, CIC, CREBBP, CTCF, CTNNB1, EGFR, EP300, FAT1, FBXW7, FGFR3, JAK1, KDM5C, KDM6A, KEAP1, KMT2C, KMT2D, MED12, NF1, NF2, NOTCH1, NOTCH2, PBRM1, PIK3CA, PIK3R1, PTEN, PTPRT, RB1, SETD2, SMAD4, SMARCA4, STK11, TP53
Column: Table6.XLSX-HNSC-varN
Caption: Click here for additional data file

Genes (21): APC, ARID1A, ATM, BAP1, CDK12, EP300, JAK1, KDM5C, KMT2C, MTOR, NF1, NF2, PBRM1, PIK3CA, PTEN, PTPRT, SETD2, SMARCA4, STAG2, TP53, VHL
Column: Table6.XLSX-KIRC-varN
Caption: Click here for additional data file

Genes (19): ARID1A, ARID2, BAP1, BRAF, EP300, FAT1, FGFR3, KDM6A, KMT2C, KMT2D, KRAS, MTOR, NF2, PBRM1, PTEN, SETD2, STAG2, TP53, VHL
Column: Table6.XLSX-KIRP-varN
Caption: Click here for additional data file

Genes (24): ARID1A, ARID2, ATRX, BCOR, CIC, CREBBP, EGFR, FGFR3, IDH1, KMT2D, MTOR, NF1, NOTCH1, NRAS, PBRM1, PDGFRA, PIK3CA, PIK3R1, PTEN, RB1, SETD2, SMARCA4, SPOP, TP53
Column: Table6.XLSX-LGG-varN
Caption: Click here for additional data file

Genes (31): APC, ARID1A, ARID2, ATM, ATRX, BAP1, CDH1, CDKN1A, CDKN2A, CTNNB1, EGFR, FAT1, IDH1, JAK1, KEAP1, KMT2C, KMT2D, KRAS, NF1, NF2, NRAS, PBRM1, PIK3CA, PIK3R1, PTEN, PTPRT, RB1, SETD2, SMARCA4, TP53, TSC1
Column: Table6.XLSX-LIHC-varN
Caption: Click here for additional data file

Genes (48): AKT1, APC, ARID1A, ARID2, ATM, ATRX, BAP1, BCOR, BRAF, CDKN2A, CREBBP, CTNNB1, EGFR, ERBB2, FAT1, FBXW7, FGFR2, GATA3, IDH1, KDM5C, KDM6A, KEAP1, KMT2C, KMT2D, KRAS, MED12, MTOR, NF1, NOTCH1, NOTCH2, NRAS, PBRM1, PDGFRA, PIK3CA, PIK3R1, PTEN, PTPRT, RB1, RBM10, RET, SETD2, SMAD4, SMARCA4, SPOP, STAG2, STK11, TP53, ZFHX3
Column: Table6.XLSX-LUAD-varN
Caption: Click here for additional data file

Genes (46): APC, ARID1A, ARID2, ATM, ATRX, BAP1, BRAF, CDKN2A, CREBBP, EGFR, EP300, ERCC2, FAT1, FBXW7, FGFR2, FGFR3, KDM5C, KDM6A, KEAP1, KMT2C, KMT2D, KRAS, MED12, MTOR, NF1, NF2, NOTCH1, NOTCH2, NRAS, PBRM1, PIK3CA, PIK3R1, PPP2R1A, PTEN, PTPRT, RB1, RBM10, RET, SETD2, SMAD4, SMARCA4, STAG2, STK11, TP53, TSC1, ZFHX3
Column: Table6.XLSX-LUSC-varN
Caption: Click here for additional data file

Genes (14): ARID1A, BRAF, CDKN2A, FBXW7, KDM6A, KMT2C, KMT2D, KRAS, PIK3CA, RBM10, RNF43, SMAD4, STK11, TP53
Column: Table6.XLSX-PAAD-varN
Caption: Click here for additional data file

Genes (21): AKT1, APC, ARID2, ATM, BRAF, CDK12, CTNNB1, FOXA1, IDH1, KDM6A, KMT2C, KMT2D, MED12, PIK3CA, PTEN, RNF43, SETD2, SMAD4, SPOP, TP53, ZFHX3
Column: Table6.XLSX-PRAD-varN
Caption: Click here for additional data file

Genes (14): ATM, ATRX, CREBBP, FAT1, KDM6A, KMT2D, NF1, PIK3CA, PTEN, PTPRT, RB1, SETD2, SMARCA4, TP53
Column: Table6.XLSX-SARC-varN
Caption: Click here for additional data file

Genes (12): ARID2, BRAF, CDKN2A, CTNNB1, IDH1, KMT2C, NF1, NRAS, PIK3R1, PTEN, RB1, TP53
Column: Table6.XLSX-SKCM-varN
Caption: Click here for additional data file

Genes (25): APC, ARID2, BAP1, BRAF, CDKN2A, CREBBP, CTNNB1, EGFR, EP300, ERBB2, ESR1, FAT1, FBXW7, FGFR2, IDH1, KMT2C, MTOR, NF1, NRAS, PTEN, PTPRT, RB1, SETD2, SMARCA4, TP53
Column: Table6.XLSX-SKCM-M-varN
Caption: Click here for additional data file

Genes (52): APC, ARID1A, ARID2, ATM, ATRX, BAP1, BCOR, BRAF, CDH1, CDK12, CDKN2A, CIC, CREBBP, CTCF, CTNNB1, EGFR, EP300, ERBB2, ERCC2, FAT1, FBXW7, FGFR2, FGFR3, GATA3, JAK1, KDM5C, KDM6A, KEAP1, KMT2C, KMT2D, KRAS, MAP3K1, MTOR, NF1, NOTCH1, NOTCH2, NRAS, PBRM1, PIK3CA, PIK3R1, PTEN, PTPRT, RB1, RNF43, SETD2, SMAD4, SMARCA4, SOX9, STK11, TP53, VHL, ZFHX3
Column: Table6.XLSX-STAD-varN
Caption: Click here for additional data file

Genes (9): AKT1, ARID2, BRAF, KRAS, NRAS, PIK3CA, PTEN, RET, ZFHX3
Column: Table6.XLSX-THCA-varN
Caption: Click here for additional data file

Genes (64): AKT1, APC, ARID1A, ARID2, ATM, ATRX, BCOR, BRAF, CCND1, CDH1, CDK12, CIC, CREBBP, CTCF, CTNNB1, EGFR, EP300, ERBB2, ERCC2, ESR1, FAT1, FBXW7, FGFR2, FGFR3, GATA3, IDH1, JAK1, KDM5C, KDM6A, KEAP1, KMT2C, KMT2D, KRAS, MAP3K1, MED12, MTOR, NF1, NF2, NOTCH1, NOTCH2, NRAS, PBRM1, PDGFRA, PIK3CA, PIK3R1, PPP2R1A, PTEN, PTPRT, RB1, RBM10, RET, RNF43, SETD2, SMAD4, SMARCA4, SOX9, SPOP, STAG2, STK11, TCF7L2, TERT, TP53, TSC1, ZFHX3
Column: Table6.XLSX-UCEC-varN
Caption: Click here for additional data file

Genes (7): APC, CDH1, CTNNB1, RNF43, SOX9, TCF7L2, TERT
Column: Table5.XLSX-STAD-Unnamed_4
Caption: Click here for additional data file

Genes (12): BRAF, CIC, EGFR, ERBB2, FGFR2, FGFR3, KRAS, MAP3K1, NF1, NRAS, PDGFRA, RET
Column: Table5.XLSX-STAD-Unnamed_8
Caption: Click here for additional data file

Genes (6): ATM, CCND1, CDK12, CDKN1A, CDKN2A, RB1
Column: Table5.XLSX-STAD-Unnamed_16
Caption: Click here for additional data file

Genes (5): CREBBP, EP300, FBXW7, NOTCH1, NOTCH2
Column: Table5.XLSX-STAD-Unnamed_28
Caption: Click here for additional data file

Genes (5): ARID1A, ARID2, ATRX, PBRM1, SMARCA4
Column: Table5.XLSX-STAD-Unnamed_32
Caption: Click here for additional data file

Genes (6): IDH1, KDM5C, KDM6A, KMT2C, KMT2D, SETD2
Column: Table5.XLSX-STAD-Unnamed_44
Caption: Click here for additional data file

Genes (10): BAP1, BCOR, CTCF, ERCC2, KEAP1, PTPRT, RBM10, SPOP, STAG2, VHL
Column: Table5.XLSX-STAD-Unnamed_48
Caption: Click here for additional data file

Paper: PMC8889144
